Paper: PMC3721986
Source: Rummagene, which extracts columns of genes from supplementary tables. Genes are given as human symbols even where the study used another organism, and not in the table's order.

Column: 1471-2164-14-469-S1.docx-0-ACP2
Caption: graphs. For example in the testicular dataset the six probesets designed to haemoglobin alpha (HBA**1**)  Additional file 1Table of macrophage gene cluster derived from DLBCL dataset when examined using a Pearson correlation cut off of ≥0.65 and clustered using an MCL inflation value of 2.2  Click here for file
Genes (158): ADA2, ADAMDEC1, ADAP2, ADGRE2, ADORA3, AIF1, AOAH, APOL1, APOL2, APOL3, ARRB2, ATP8B4, BCL2A1, C1QA, C1QB, C1QC, C1orf54, C2, C3AR1, C5AR1, CAPG, CCR1, CCRL2, CD14, CD163, CD300A, CD4, CD68, CD74, CD84, CD86, CHIT1, CIITA, CLEC10A, CLEC2B, CLEC7A, CMKLR1, CSF1R, CSF2RB, CTSB, CTSC, CTSD, CTSL, CTSS, CYBB, CYTH4, DPYD, DRAM1, DSE, FCER1G, FCGR1A, FCGR2A, FCGR3B, FGL2, FGR, FPR1, FPR3, GBP2, GCH1, GPNMB, GPR65, GPX1, HCK, HK3, HLA-DMA, HLA-DMB, HLA-DOA, HLA-DPA1, HLA-DPB1, HLA-DQA1, HLA-DQB1, HLA-DRA, HLA-DRB1, HLA-DRB4, HLA-DRB5, HS3ST2, IFI30, IGSF6, IL15RA, IL18BP, ITGAM, ITGAX, ITGB2, LACTB, LAIR1, LAPTM5, LCP2, LGALS9, LGMN, LHFPL2, LILRB1, LILRB2, LILRB4, LIPA, LST1, LY86, LY96, LYZ, MAFB, MAN2B1, MARCO, MFSD1, MGAT1, MNDA, MPP1, MS4A4A, MS4A6A, MS4A7, MSR1, MYO1F, NAGK, NCF2, NCKAP1L, NPL, NR1H3, P2RY13, PILRA, PLA2G7, PLCB2, PLEK, PLEKHO2, PTAFR, RHOG, RNASE6, RNF130, SCO2, SCPEP1, SECTM1, SIGLEC1, SIGLEC7, SLAMF8, SLC15A3, SLC31A2, SLC7A7, SLCO2B1, SNX10, SPI1, SRGN, TBXAS1, TCIRG1, TFEC, THEMIS2, TLR1, TLR2, TLR7, TLR8, TM6SF1, TMEM140, TNFAIP2, TNFRSF14, TNFRSF1B, TNFSF13B, TREM2, TRPV2, TYMP, TYROBP, VAMP5, VSIG4
